Paper: PMC5390115 (part 15 of 38)
Source: Rummagene, which extracts columns of genes from supplementary tables. Genes are given as human symbols even where the study used another organism, and not in the table's order.

Column: mmc4.xlsx-DE_Lists-Unnamed_29
Genes (812): A2ML1, AASS, ACAP1, ACOXL, ACTA1, ACTN3, ADAMTS19, ADAMTS8, ADCY2, ADCY5, ADD2, ADGRG2, ADGRG5, ADGRL1, ADGRV1, AFP, AIF1, AIF1L, ALDH1B1, ALPL, AMT, ANK2, ANK3, ANKRD18A, ANKRD24, ANKRD34B, ANLN, ANOS1, AP1M2, APOBEC3B, ARHGAP11A, ARHGAP8, ARHGEF19, ARHGEF5, ART5, ASF1B, ASNS, ASPM, ASPNAT, ASTN1, ATAD5, ATCAY, ATIC, ATP1A2, ATP1A3, AUNIP, AURKA, AURKB, B3GALT1, B3GALT5, B3GAT1, B3GNT7, B4GALNT4, BARD1, BCAM, BDH1, BEND3, BEND4, BEST2, BEX1, BEX2, BEX5, BICDL1, BICDL2, BIRC5, BLM, BMP7, BRCA1, BRCA2, BRI3BP, BSPRY, BST2, BTBD17, BUB1, BUB1B, C1orf116, C1orf226, C1orf94, C5orf34, C6orf132, CA14, CACNA2D2, CACNG7, CADM2, CADM3, CALB1, CALB2, CALCR, CALN1, CAMKV, CAMSAP3, CAPN13, CAPN6, CARD11, CARMIL1, CBLC, CBS, CCDC141, CCDC169-SOHLH2, CCDC88B, CCKBR, CCNA2, CCNB1, CCNB1IP1, CCNB2, CCNE1, CD177, CD24, CD74, CDC20, CDC25A, CDC25C, CDC45, CDC50B, CDC6, CDCA2, CDCA3, CDCA5, CDCA7, CDCA7L, CDCA8, CDH1, CDH3, CDH4, CDHR1, CDK1, CDKN3, CDS1, CDT1, CECR2, CELF5, CELSR2, CENPA, CENPF, CENPH, CENPM, CENPU, CENPV, CFAP95, CGN, CHAF1A, CHAF1B, CHDH, CHEK2, CHGA, CHRDL1, CHRNA9, CHRNB2, CHST13, CHST4, CHST8, CHST9, CIT, CKB, CKMT1A, CKMT1B, CKS1B, CKS2, CLDN10, CLDN19, CLDN3, CLDN4, CLDN6, CNKSR1, CNKSR2, CNMD, CNTN1, CNTN2, CNTNAP2, COBL, COCH, COL26A1, COL2A1, COL9A1, COL9A3, COQ3, CORO1A, CORO2A, CR2, CRABP1, CRB3, CRIP3, CRIPTO, CRLF1, CRYBB1, CRYBG2, CRYGD, CRYM, CTAGE4, CTCFL, CTNNA2, CTNND2, CTSH, CTSV, CUX2, CUZD1, CXADR, CYP26A1, DAB1, DCAF12L1, DCX, DDIAS, DDX25, DENND1C, DEPDC1, DEPDC1B, DGKK, DHCR24, DHRS11, DIRAS1, DLEU7, DLG2, DLGAP3, DLGAP5, DLL3, DMKN, DNA2, DNAAF4, DNMT3B, DOCK2, DOCK3, DPEP3, DPF1, DPP10, DPP6, DPPA2, DPPA4, DPYSL5, DRAXIN, DSCC1, DSG2, DTL, DTNB, DUSP26, E2F1, E2F8, ECEL1, EDARADD, EDNRB, EEF1A2, EMILIN3, EMX1, ENHO, EPB41L4B, EPCAM, EPHA1, EPHB6, EPHX3, EPPK1, ERBB2, ERBB3, ERCC6L, ERVMER34-1, ESCO2, ESPL1, ESRP1, ESRP2, EXO1, FAAH2, FABP7, FAHD2B, FAM110C, FAM111B, FAM117A, FAM149A, FAM169A, FAM241B, FANCA, FANCD2, FANCI, FAT3, FBN3, FBXO2, FEN1, FERMT1, FGF19, FGFBP3, FGFR2, FGFR3, FGFR4, FHDC1, FHIP1A, FIRRM, FLVCR1, FOXA3, FOXD3, FOXH1, FOXJ1, FOXM1, FRAS1, FREM2, FZD5, FZD7, GABRA1, GABRA5, GABRB3, GAL3ST1, GAL3ST3, GALNT12, GALNT14, GALNT16, GALNT17, GAPDHS, GARIN5A, GATM, GDAP1L1, GDF3, GDPD2, GINS1, GINS2, GINS4, GLB1L2, GLB1L3, GLDC, GLS2, GLT1D1, GNAO1, GNG4, GPC3, GPC4, GPM6A, GPR176, GPR19, GPR27, GPR63, GPR75-ASB3, GPRASP2, GPRIN2, GPT2, GPX3, GRB7, GRHL2, GRIA4, GRID2, GRIK3, GRIK5, GRIP1, GRK3, GRM4, GRPR, GRTP1, GTF2H2C_2, GTSE1, GYG2, HAPLN4, HAS3, HASPIN, HCN4, HELLS, HES3, HESX1, HHLA2, HJURP, HLA-DOA, HLA-DRA, HMGB2, HMX2, HOMER2, HOOK1, HPDL, HPN, HRH2, HRH3, HS3ST4, HSD11B2, HTR1A, HTR3A, IDO1, IFNLR1, IGDCC3, IGFBPL1, IGLON5, IGSF1, IGSF21, IGSF3, IGSF9, IGSF9B, IL17RD, IL34, IMPA2, INAVA, INHBE, IQGAP2, IRX2, ITIH5, ITLN2, JADE1, JAKMIP2, JPH3, JPH4, KCNH2, KCNK12, KCNK5, KCNQ2, KDF1, KIF11, KIF14, KIF15, KIF18B, KIF1A, KIF20A, KIF21A, KIF22, KIF23, KIF2C, KIF4A, KIF5A, KIFC1, KIRREL2, KLHDC7A, KLHL13, KLHL23, KLKB1, KLRG2, KNDC1, KNL1, KREMEN2, KRT8, KRTCAP3, L1TD1, LAD1, LAMC3, LARGE2, LCK, LCTL, LEFTY1, LEFTY2, LHFPL4, LIN28A, LIN28B, LINGO1, LMNB1, LMO3, LNP1, LPAR3, LRAT, LRP8, LRRN1, LRRN2, LRRTM4, LSR, MACC1, MAD2L1, MAD2L2, MAGEA4, MAL2, MAP3K9, MAP7, MAPK4, MARVELD2, MARVELD3, MAT1A, MATK, MATN4, MBOAT1, MCM10, MCM2, MCM3, MCM4, MCM5, MCM6, MCM7, MCM8, MED12L, MEST, MID1IP1, MIS18A, MKI67, MND1, MOB3B, MPP2, MSH2, MSI1, MTFR2, MTHFD1, MX2, MYBL2, MYCN, MYH14, MYH2, MYO3A, NALF2, NANOG, NAP1L2, NAP1L3, NASP, NAT10, NCAPG2, NCAPH, NDC1, NDC80, NDUFC2-KCTD14, NEIL3, NELL2, NEU3, NFASC, NKAIN1, NKAIN4, NKX1-2, NLGN1, NLGN4X, NME1-NME2, NMRK2, NMU, NODAL, NOS1AP, NPM3, NPY1R, NR6A1, NRXN1, NRXN2, NSG1, NT5M, NTS, NUDT1, NUP210, NUP35, NUSAP1, OCLN, OGDHL, OIP5, OLFM1, ORC1, ORC6, OTX2, OVOL1, OVOL2, PACSIN1, PAH, PAIP2B, PAK1, PALM3, PARP1, PARPBP, PATJ, PCDH11X, PCED1B, PCK2, PCLAF, PCSK9, PCYT1B, PDE9A, PDPN, PDZD4, PGBD5, PHC1, PHF21B, PHGDH, PIF1, PIM2, PIMREG, PIP5K1B, PIPOX, PIWIL2, PKMYT1, PKP2, PKP3, PLA2G3, PLCH1, PLEKHA7, PLEKHG4B, PLEKHG6, PLK1, PLK4, PLP1, PLPPR3, PLS1, PLXDC2, PMEL, PNMA3, POC1A, PODXL2, POLE2, POLQ, POLR3G, POU3F1, POU5F1, PPM1E, PPM1J, PPP1R17, PPP1R1A, PPP2R2B, PRDM14, PRELP, PRIM1, PRIMA1, PRKCB, PRKCG, PRKCQ, PRKCZ, PRODH, PROM1, PRSS16, PRSS8, PSAT1, PSRC1, PTPN5, PTPRZ1, PTTG1, QPRT, RAB11FIP1, RAB11FIP4, RAB17, RAB25, RAB34, RAB39B, RAD51AP1, RAD54L, RAP1GAP2, RARRES2, RASAL1, RASGEF1A, RASL11B, RBFOX3, RBM47, RBPMS2, RCOR2, RFC3, RFC4, RGL3, RGMA, RHBDL3, RIC3, RIMS3, RIMS4, RIPOR2, RMI2, RNASEH2A, RND2, RORB, RPA3, RPL39L, RPRM, RRM2, RTKN2, RTN4R, RTP1, RYR1, RYR2, SACK1D, SACK1F, SACK1H, SALL2, SALL3, SALL4, SAPCD2, SBK1, SCG3, SCGB3A2, SCN4A, SCN5A, SCNN1A, SEC14L5, SELENOV, SEMA4D, SEMG1, SEPHS1, SFMBT1, SFRP2, SH2D3A, SH2D5, SH3GL3, SHANK2, SHISA3, SHISA6, SHISAL1, SHISAL2B, SHMT1, SIT1, SKA3, SLAIN1, SLC16A1, SLC16A10, SLC1A6, SLC27A2, SLC27A6, SLC2A14, SLC30A3, SLC34A2, SLC38A4, SLC52A3, SLC7A3, SLC7A5, SLC7A8, SLITRK1, SLITRK3, SMIM24, SMO, SMOC2, SMPDL3B, SNRPN, SNTG2, SNURF, SORCS1, SORL1, SOX2, SOX3, SP8, SPAG5, SPC24, SPIB, SPIN2A, SPINT1, SPINT2, SPMIP5, SPSB4, SPTSSB, SSC4D, ST14, ST8SIA3, STK26, STOX2, SUSD3, SUSD4, SYN2, SYNDIG1L, SYNE4, SYT13, SYT2, SYT4, SYT6, TAC3, TAFA4, TAFA5, TBL1Y, TC2N, TCEAL2, TCERG1L, TCL1B, TEDC2, TENM1, TENT5B, TERF1, TERT, TESMIN, TET1, TEX15, TFCP2L1, THBS4, TICRR, TIMELESS, TJP3, TLCD1, TLCD3B, TMEM125, TMEM59L, TMEM63C, TMEM97, TMPRSS2, TMSB15A, TNFRSF8, TNIK, TNNI3, TNNT1, TOM1L1, TOP2A, TOX, TOX3, TPX2, TRAIP, TRDN, TRIM54, TRIM71, TRIML2, TROAP, TRPM3, TSPAN33, TSPOAP1, TTF2, TTK, TTYH1, TUBB2B, TUBB4A, TULP1, UBE2C, UBE2T, UCP2, UGT3A2, UGT8, UNC5D, USP44, UTF1, VANGL2, VASH2, VIL1, VRTN, VSNL1, VWC2, VWDE, WDR62, WFDC2, WFIKKN1, WIPF3, WNK2, WWC1, YBX2, ZBTB8B, ZDHHC22, ZFP42, ZGRF1, ZIC3, ZIC5, ZMAT4, ZNF239, ZNF488, ZNF589, ZNF649, ZNF732, ZNF90, ZNF93, ZSCAN10, ZWINT

Column: mmc4.xlsx-DE_Lists-Unnamed_30
Genes (849): A2M, ABCA4, ABCA8, ABI3BP, ABLIM3, ACE, ACKR3, ACTA2, ACTG2, ACVRL1, ADAM12, ADAMTS2, ADAMTS4, ADAMTS9, ADCY4, ADGRA2, ADGRF5, ADGRG1, ADGRL4, ADORA2A, AFAP1L1, AGFG2, AHNAK, AHNAK2, AHR, AHRR, ALDH3B1, ANGPT2, ANGPTL4, ANKH, ANKRD1, ANPEP, ANTXR2, ANXA1, ANXA2R, APBA1, APLN, APOB, APOD, APOLD1, AQP1, AREG, ARHGAP18, ARHGAP24, ARHGAP25, ARHGAP29, ARHGAP31, ARHGAP6, ARHGDIB, ARHGEF15, ARHGEF17, ARHGEF28, ARHGEF37, ARID5B, ARSA, ATOSB, ATP10D, ATP2B4, ATXN1, B2M, BAALC, BAHCC1, BCL2, BCL3, BCL6, BCL6B, BDKRB1, BDKRB2, BGN, BHLHE40, BIRC3, BMP1, BMP6, BTBD19, BTG2, C11orf96, C1QTNF1, C1QTNF5, C1QTNF6, C2CD2L, C2CD4B, CA12, CA2, CACNA1C, CACNB3, CALCRL, CALHM5, CAMK2N1, CAPN2, CARD8, CASP4, CASP7, CAV1, CAV2, CAVIN1, CAVIN2, CAVIN3, CBLN3, CCDC102B, CCDC3, CCDC68, CCDC80, CCDC92, CCDC9B, CCL2, CCL20, CCN4, CD109, CD248, CD34, CD44, CD82, CD93, CD99, CDH11, CDH13, CDH5, CDH6, CDK19, CDKN1A, CDKN2A, CDKN2B, CDYL2, CEBPD, CERCAM, CETP, CFH, CHST1, CHSY3, CLDN11, CLDN5, CLEC11A, CLEC14A, CLEC1A, CLEC2B, CLEC3B, CLIP4, CMKLR1, CNRIP1, CNTNAP1, COL12A1, COL13A1, COL15A1, COL16A1, COL1A1, COL1A2, COL3A1, COL4A1, COL4A2, COL5A1, COL5A2, COL5A3, COL6A1, COL6A2, COL6A3, COL7A1, COL8A1, COLEC10, COLEC12, COMMD3, COPZ2, CORO2B, COX7A1, COXFA4L2, CPEB2, CPED1, CPM, CPNE5, CPQ, CREG2, CRIP2, CSF2RB, CSF3, CSGALNACT1, CSPG4, CST3, CTHRC1, CTIF, CTNND1, CTSB, CTSF, CTSK, CUBN, CX3CL1, CXCL1, CXCL2, CXCL8, CXCR4, CYGB, CYP1B1, CYP26B1, DAB2, DACH1, DCN, DDX60L, DENND3, DENND6B, DEPP1, DIPK2B, DISC1, DLC1, DLL4, DMTN, DNAH1, DOCK10, DOCK6, DOCK9, DRP2, DUSP1, DUSP10, DUSP18, DYNLT3, DYSF, EBF1, EBI3, ECE1, ECM1, ECSCR, EDN1, EDNRA, EFEMP2, EFNA1, EFNB2, EGFL7, EGFLAM, EGFR, EGLN1, EHBP1L1, EHD2, ELF4, ELK3, EMCN, EMILIN1, EMILIN2, EMP1, EMP3, ENG, ENPEP, EPAS1, EPS8, ERAP2, EREG, ERG, ESAM, ESM1, ETS1, EVA1A, EVA1B, EXOC3L1, EYA4, F2RL2, F2RL3, F3, FAM114A1, FAM124B, FAM219A, FAM241A, FAM43A, FAM89A, FANK1, FAP, FAS, FAT4, FBN1, FBRS, FBXL17, FBXL8, FBXO32, FCGRT, FCMR, FERMT3, FILIP1L, FKBP9, FLI1, FLT4, FN1, FOSB, FOSL2, FOXC1, FOXC2, FOXD1, FOXF1, FOXF2, FOXL1, FOXP2, FOXQ1, FOXS1, FRMD4B, FRMPD2, FSTL3, G0S2, GALNT18, GALNT5, GASK1B, GATA2, GATA3, GBE1, GBP1, GBP2, GBP3, GDF15, GEM, GGT5, GIMAP1, GIMAP1-GIMAP5, GIMAP4, GIMAP6, GIMAP8, GIPC3, GJA4, GLIPR1, GLIS1, GLIS3, GMFG, GNG11, GNG2, GOLGA8A, GPR183, GPR4, GPR85, GPRC5A, GPRIN3, GRAP, GREM1, GRK5, GUCY1A2, HAPLN1, HBEGF, HCLS1, HCN2, HECW2, HEG1, HES4, HEY1, HEYL, HGF, HGSNAT, HHAT, HHEX, HIC1, HIGD1B, HIVEP3, HLA-E, HLX, HOPX, HOXB2, HOXB3, HOXB4, HOXB5, HOXB6, HOXB7, HOXB8, HOXB9, HPCAL1, HRH1, HSD11B1, HSF4, HSPB6, HSPG2, HTRA1, HTRA3, ICAM1, ICAM2, IDUA, IER3, IER5L, IFI16, IFI44, IGF2, IGFBP1, IGFBP3, IGFBP4, IGFBP5, IGFBP7, IKBIP, IL11, IL16, IL1B, IL1R1, IL32, IL3RA, IL6, IL6ST, ILDR2, INHBA, IRAG1, IRAK2, ISLR, ISLR2, ITGA1, ITGA10, ITGA11, ITGA2, ITGA4, ITGA5, ITGA8, ITGA9, ITGB3, ITPKB, ITPRID2, ITPRIPL2, JAG2, JAK1, JAK2, JAK3, JCAD, JOSD2, JUN, JUNB, KANK3, KCNA5, KCNE4, KCNF1, KCNJ15, KCNJ2, KCNJ8, KDELR3, KDM6B, KIAA1549L, KIAA1755, KIF19, KIFAP3, KIFC3, KITLG, KL, KLF2, KLF6, KLF9, KLHL6, LAMA4, LAMB1, LAMB3, LAPTM5, LCP2, LDLRAD2, LGALS1, LGALS3, LIF, LIMCH1, LIMS3, LIX1L, LMNA, LMO2, LMOD1, LOX, LOXL1, LOXL2, LPAR1, LPAR6, LPCAT2, LRATD1, LRRC17, LRRC32, LRRC70, LRRC8C, LRRN3, LTB, LTBP1, LTBP2, LTBP3, LUM, LURAP1L, LXN, LY6K, LYL1, LYST, LYVE1, MAFF, MAFK, MAMLD1, MAN1A1, MAN2B2, MAP1A, MAP3K7CL, MAP3K8, MAPK11, MAST4, MBNL2, MCAM, ME3, MECOM, MEDAG, MEF2C, MEIS1, MEIS2, MFRP, MGLL, MGP, MICAL2, MICALL2, MICOS10-NBL1, MLKL, MLLT6, MMP1, MMP14, MMP3, MMRN2, MOB3A, MPP4, MRC2, MSRB3, MSX1, MT2A, MTSS1, MTUS1, MVP, MXRA5, MYBPH, MYCT1, MYH3, MYOF, MYZAP, NABP1, NBL1, NBPF10, NBPF14, NDRG1, NEDD4, NFIC, NFIX, NFKB2, NHERF2, NID1, NID2, NLRC3, NLRC5, NLRP1, NNMT, NOS3, NOTCH4, NOX4, NPAS2, NPR3, NR2F1, NR2F2, NR4A2, NR4A3, NRBP2, NRGN, NRN1, NRP1, NT5E, NTN4, OAF, OAS3, OLFML1, OPTN, OSBPL5, OSMR, P4HA2, P4HA3, PAG1, PALLD, PALMD, PAMR1, PAPPA, PARP10, PCDH12, PCDH17, PCDHGA12, PCDHGA7, PCDHGB5, PCDHGB6, PCDHGB7, PCDHGC3, PCSK6, PDE3A, PDE4D, PDE7B, PDE8A, PDE8B, PDGFB, PDGFRA, PDGFRB, PDK4, PEAR1, PECAM1, PGF, PHC2, PHLDA1, PHLDA2, PIK3CG, PIK3R6, PITPNM2, PKNOX2, PLA2R1, PLAGL1, PLAT, PLAU, PLCL1, PLD1, PLEKHG1, PLK2, PLOD1, PLOD2, PLP2, PLVAP, PLXDC1, PLXNA2, PLXNA3, PLXNB3, PLXND1, PMP22, PNRC1, POSTN, PPARG, PPP1R15A, PPP1R18, PPP1R9B, PPP2R5B, PRDM1, PRDM8, PREX1, PRKCE, PRKCH, PRND, PROS1, PRR16, PRR29, PRR5L, PRRX1, PRSS23, PTCHD4, PTGDR2, PTGER4, PTGIR, PTGS1, PTGS2, PTPRB, PTPRE, PTPRM, PTX3, PXDC1, QPCT, RAB27B, RAI1, RARB, RASGRP3, RASIP1, RASSF2, RBM24, RCN3, RCSD1, RFTN2, RFX8, RGCC, RGS10, RGS3, RGS4, RHOB, RHOBTB3, RHOJ, RIN2, RIN3, RIPOR1, RIPOR3, RNASE1, RNASE4, RNF152, RNF19A, ROBO4, RORA, RRAD, RUNX1, RUSC2, S100A3, S100A6, S1PR1, S1PR3, SAMD9, SAMD9L, SAT1, SCARF1, SCG2, SEC16B, SEC31B, SEMA3C, SEMA5A, SEMA6D, SERPINE1, SFXN3, SGIP1, SGK3, SH2D3C, SH3BP5, SH3PXD2A, SH3RF3, SH3TC1, SHANK3, SHC2, SHE, SIAE, SIL1, SIPA1L2, SIX1, SIX2, SLC16A3, SLC16A6, SLC1A4, SLC22A4, SLC30A4, SLC40A1, SLC46A3, SLC6A1, SLFN11, SLFN5, SLITRK2, SMAD3, SMAD6, SMPD1, SMTN, SNAI2, SOX17, SOX18, SOX5, SOX7, SP140L, SP6, SPARC, SPHK1, SPNS2, SPOCD1, SPON2, SPTA1, SPTBN5, SQOR, SRGN, SRPX2, SSC5D, ST8SIA4, STAB1, STARD13, STARD8, STC1, STING1, STX11, SULF2, SUSD6, SYNC, SYNE1, SYNE3, SYNM, SYNPO, SYTL4, TACC1, TAL1, TAMALIN, TANC1, TBC1D3F, TBC1D9, TBX15, TBX18, TBX2, TBX3, TBX5, TBXA2R, TCEA3, TCIM, TCIRG1, TDRD10, TFPI, TFPI2, TGFB1, TGFB1I1, TGFB2, TGFB3, TGFBI, TGFBR2, TGM2, THBD, THBS1, THBS3, THSD1, TICAM1, TIE1, TIMP1, TIMP2, TIMP3, TIPARP, TIPE1, TLR4, TM4SF1, TM4SF18, TMC8, TMED7-TICAM2, TMEM158, TMEM204, TMEM235, TMEM255B, TNC, TNFAIP1, TNFAIP3, TNFRSF10D, TNFRSF14, TNFRSF19, TNFRSF1B, TNFRSF6B, TNFSF10, TNNT3, TNS1, TNS2, TOM1L2, TP53INP2, TRADD, TREM1, TRIM38, TRIM47, TRPA1, TRPV2, TSHZ1, TSPAN15, TSPAN18, TTLL3, TWIST1, TXNIP, TYMP, UACA, UBA7, UBD, UCN2, VAMP5, VASH1, VCAM1, VEGFC, VIM, VSIR, VSTM4, VWF, WIPF1, WIPI1, WLS, WNT5A, WNT7B, WWTR1, YPEL2, ZBTB47, ZEB1, ZEB2, ZFHX3, ZFPM2, ZIC1, ZIC4, ZMAT3, ZNF366, ZNF436, ZNF467, ZNF469, ZNF503, ZNF703

Column: mmc4.xlsx-DE_Lists-Unnamed_31
Genes (678): A2ML1, AASS, ACAP1, ACOXL, ACTN3, ADAMTS19, ADAMTS20, ADAMTS8, ADCY2, ADCY5, ADD2, ADGRG2, ADGRG5, ADGRV1, ADRA2B, AIF1, AIF1L, ALPL, AMBP, ANK3, ANKRD18A, ANKRD24, ANKRD34B, ANOS1, AP1M2, APOC1, ARFGEF3, ARHGAP8, ARHGEF5, ART5, ASNS, ASPNAT, ASTN1, ATCAY, ATP1A3, AUNIP, B3GALT5, B3GAT1, B3GNT7, BEND3, BEND4, BEX1, BEX2, BEX5, BICDL1, BICDL2, BSPRY, BTBD17, C1orf116, C1orf226, C1orf94, C8orf44-SGK3, CA14, CACNA2D2, CADM2, CADM3, CALB1, CALCR, CALN1, CAMKV, CAMSAP3, CAPN13, CAPN6, CARD11, CARMIL1, CBLC, CBS, CCDC141, CCDC88B, CCKBR, CCNB1IP1, CCNE1, CD177, CD24, CD74, CDC25A, CDC50B, CDCA7L, CDH1, CDH3, CDHR1, CDS1, CECR2, CELF5, CENPU, CENPV, CERS4, CFAP95, CGN, CHGA, CHRDL1, CHRNB2, CHST13, CHST4, CHST8, CHST9, CKB, CKMT1A, CKMT1B, CKS1B, CLDN10, CLDN19, CLDN3, CLDN4, CLDN6, CNKSR1, CNKSR2, CNMD, CNTN1, CNTN2, CNTNAP2, COBL, COL26A1, COL2A1, COL9A1, COL9A3, COLGALT2, CORO2A, CPNE9, CPVL, CR2, CRABP1, CRB3, CRIP3, CRIPTO, CRYBB1, CRYBG2, CRYGD, CRYM, CTCFL, CTH, CTNNA2, CTNND2, CTSH, CTSV, CUX2, CUZD1, CXADR, CYP26A1, CYP2S1, DAB1, DACT2, DCAF12L1, DCX, DDX25, DENND1C, DEPDC1B, DGKK, DHRS11, DLG2, DLGAP1, DLGAP3, DLL3, DMKN, DNAAF4, DNMT3B, DPEP3, DPP10, DPP6, DPPA2, DPPA4, DPYSL5, DRAXIN, DSCC1, DSG2, DTNB, ECEL1, EDARADD, EDNRB, EEF1A2, EMX1, ENHO, ENPP5, EPB41L4B, EPCAM, EPHA1, EPHB6, EPHX2, EPHX3, ERBB2, ERBB3, ERCC6L, ERVMER34-1, ESRP1, ESRP2, FAAH2, FABP6, FABP7, FAHD2B, FAM110C, FAM124A, FAM156B, FAM169A, FAM241B, FANCD2, FAT3, FBN3, FCRL5, FERMT1, FGF19, FGFBP3, FGFR2, FGFR4, FHDC1, FHIP1A, FOXA3, FOXD3, FOXH1, FOXJ1, FRAS1, FREM2, FXYD7, FZD5, FZD7, GABRA1, GABRA5, GABRB3, GAL3ST1, GAL3ST3, GALNT12, GALNT16, GALNT17, GATM, GDAP1L1, GDF3, GDPD2, GINS1, GINS2, GLB1L2, GLB1L3, GLDC, GLS2, GLT1D1, GLYATL1, GNAO1, GNG4, GOLGA6A, GOLGA6B, GOLT1A, GPC3, GPC4, GPM6A, GPR160, GPR19, GPR27, GPR63, GPR75-ASB3, GPRIN2, GPT2, GPX3, GRB14, GRB7, GRHL2, GRIA4, GRID2, GRIK3, GRIK5, GRIP1, GRK3, GRM4, GRPR, GRTP1, GYG2, H4C12, HAPLN4, HAS3, HCN4, HELLS, HES3, HESX1, HHLA2, HLA-DOA, HLA-DRA, HMGA1, HMX2, HOMER2, HOOK1, HPCAL4, HPDL, HPN, HRH2, HRH3, HS3ST2, HS3ST4, HSD11B2, HTR1A, HTR3A, IDO1, IFNLR1, IGFBPL1, IGLON5, IGSF1, IGSF21, IGSF3, IGSF9, IGSF9B, IL17RD, IL34, IMPA2, INAVA, INHBE, INPP5J, IQGAP2, IRS4, IRX2, ITIH5, ITLN2, JADE1, JAKMIP2, JARID2, JPH3, JPH4, KAT7, KCNG3, KCNH2, KCNK12, KCNK5, KCNQ2, KDF1, KHDRBS2, KIF1A, KIF21A, KIF5A, KIF5C, KIRREL2, KLF15, KLHDC7A, KLK8, KLKB1, KLRG2, KNDC1, KREMEN2, KRTCAP3, L1TD1, LAD1, LARGE2, LCK, LCTL, LEFTY1, LEFTY2, LGI2, LHFPL4, LIN28A, LIN28B, LINGO1, LMO3, LMTK3, LPAR3, LRAT, LRFN2, LRRN1, LRRN2, LRRTM4, LSR, LY75-CD302, MACC1, MAD2L2, MAGEA4, MAL2, MANEAL, MAP3K9, MAP7, MAPK4, MARVELD2, MARVELD3, MAT1A, MATK, MATN4, MCM10, MCM2, MCM3, MCM5, MED12L, MEST, MSH2, MSI1, MTHFD1, MX2, MYBL2, MYBPC2, MYCN, MYH14, MYH2, MYO3A, NALF2, NANOG, NAP1L2, NAP1L3, NCAN, NDUFC2-KCTD14, NEBL, NEFL, NELL2, NFASC, NKAIN1, NKX1-2, NLGN1, NLGN4X, NME1-NME2, NMRK2, NMU, NODAL, NOS1AP, NPM3, NPY1R, NR6A1, NRXN1, NRXN2, NSG1, NT5M, NTS, NUDT10, NUP210, OCLN, OGDHL, OIP5, OLFM1, ORC1, OTX2, OVOL1, OVOL2, PACSIN1, PAH, PAIP2B, PAK1, PALM3, PAQR9, PARP1, PASK, PATJ, PCDH11X, PCK2, PCYT1B, PDE9A, PDPN, PDZD4, PGBD5, PHC1, PHF21B, PHGDH, PIF1, PIK3AP1, PIM2, PIMREG, PIP5K1B, PIPOX, PIWIL2, PKP2, PKP3, PLA2G3, PLAAT3, PLCH1, PLEKHA7, PLEKHG4B, PLEKHG6, PLP1, PLPPR3, PLS1, PMEL, PNMA3, PNPLA5, POLR3G, POU3F1, POU5F1, PPM1E, PPM1J, PPP1R17, PPP1R1A, PPP2R2B, PPP2R2C, PRDM14, PRELP, PRIM1, PRIMA1, PRKCB, PRKCG, PRKCQ, PRKCZ, PRODH, PROM1, PRSS16, PRSS8, PSAT1, PTPN5, PTPRZ1, PYGM, RAB11FIP4, RAB17, RAB25, RAB34, RAB39A, RAB39B, RAP1GAP2, RARRES2, RASAL1, RASGEF1A, RASL11B, RBFOX3, RBM47, RBPJL, RBPMS2, RCOR2, RGL3, RGMA, RHBDL3, RIC3, RIMS3, RIMS4, RMI2, RND2, RNF103-CHMP3, RORB, RPA3, RPRM, RTKN2, RTN4R, RTP1, RYR1, RYR2, SACK1F, SACK1H, SALL2, SALL3, SALL4, SAPCD2, SBK1, SCG3, SCGB3A2, SCN4A, SCN5A, SCNN1A, SEC14L5, SELENOV, SEMA4D, SEMG1, SEPHS1, SEZ6, SFMBT1, SFN, SFRP2, SH2D3A, SH2D5, SH3GL3, SHISA3, SHISA6, SHISAL1, SHISAL2B, SIT1, SLAIN1, SLC16A1, SLC16A10, SLC16A9, SLC1A6, SLC27A2, SLC27A6, SLC30A3, SLC34A2, SLC38A4, SLC52A3, SLC7A3, SLC7A5, SLC7A8, SLITRK1, SLITRK3, SMIM24, SMO, SMOC2, SMPDL3B, SNRPN, SNURF, SORCS1, SORL1, SOX2, SOX3, SP8, SPIB, SPIN2A, SPINT1, SPINT2, SPMIP5, SPSB4, SPTBN2, SPTSSB, SSC4D, ST14, ST8SIA3, STK26, STK33, STOX2, SUSD3, SYN3, SYNDIG1L, SYNE4, SYNGR3, SYT13, SYT2, SYT3, SYT4, SYT6, TAC3, TAFA5, TBL1Y, TC2N, TCEAL2, TCERG1L, TCL1B, TENT5B, TERF1, TERT, TESMIN, TET1, TEX15, TFCP2L1, THBS4, TICRR, TJP3, TLCD1, TLCD3B, TMEM125, TMEM52, TMEM59L, TMEM63C, TMEM97, TMPRSS2, TMSB15A, TMT1B, TNFRSF8, TNIK, TNK1, TNNI3, TNNT1, TOM1L1, TOX, TPD52, TRAIP, TRDN, TRIM6-TRIM34, TRIM71, TRIML2, TRPM3, TSPAN33, TSPOAP1, TTYH1, TUBB2B, TUBB4A, TULP1, UCMA, UCP2, UGT3A2, UNC5D, UNG, URGCP-MRPS24, USP44, UTF1, VANGL2, VASH2, VIL1, VRTN, VSNL1, VWC2, VWDE, WFDC2, WFIKKN1, WIPF3, WNK2, YBX2, ZBTB8B, ZDHHC22, ZFP42, ZIC3, ZIC5, ZMAT4, ZNF385C, ZNF589, ZNF649, ZNF732, ZNF90, ZSCAN10

Column: mmc4.xlsx-DE_Lists-Unnamed_32
Genes (818): A2M, ABCA4, ABCA8, ABCG1, ABLIM3, ACE, ACKR3, ACSS1, ACTA2, ACVRL1, ADAM12, ADAMTS2, ADAMTS4, ADAMTS9, ADCY4, ADGRA2, ADGRF5, ADGRG1, ADGRL4, AFAP1L1, AGFG2, AHNAK, AHNAK2, AHR, AHRR, AIRE, AJAP1, ANGPT2, ANGPTL4, ANKH, ANKRD33, ANPEP, ANTXR2, ANXA1, ANXA2R, APBA1, APLN, APOD, APOLD1, AQP1, AREG, ARHGAP18, ARHGAP24, ARHGAP25, ARHGAP29, ARHGAP31, ARHGAP6, ARHGDIB, ARHGEF15, ARHGEF17, ARHGEF28, ARID5B, ARSA, ATG16L2, ATOSA, ATOSB, ATP10D, ATP2B4, ATXN1, B2M, BAALC, BAHCC1, BCL2, BCL3, BCL6, BCL6B, BDKRB2, BGN, BHLHE40, BIRC3, BMP1, BTBD19, BTG2, BTN3A2, BTNL9, C11orf96, C1QTNF5, C1QTNF6, C2CD4B, CA2, CACNA1C, CACNB3, CALCRL, CALHM5, CAPN2, CARD8, CASP4, CASP7, CAV1, CAV2, CAVIN1, CAVIN2, CAVIN3, CBLN1, CBLN3, CCDC102B, CCDC3, CCDC68, CCDC80, CCDC92, CCDC9B, CCL20, CCN4, CD109, CD248, CD34, CD44, CD93, CD99, CDH11, CDH13, CDH5, CDH6, CDK19, CDKN1A, CDKN2A, CDKN2B, CDYL2, CERCAM, CETP, CFH, CHST1, CHST15, CHSY3, CLDN11, CLDN5, CLEC11A, CLEC14A, CLEC1A, CLEC2B, CMKLR1, CNRIP1, CNTNAP1, COL12A1, COL13A1, COL15A1, COL16A1, COL19A1, COL1A1, COL1A2, COL3A1, COL4A1, COL4A2, COL5A1, COL5A2, COL5A3, COL6A1, COL6A2, COL6A3, COL7A1, COL8A1, COLEC10, COLEC12, COMMD3, COMMD3-BMI1, COPZ2, CORO2B, COX7A1, COXFA4L2, CPEB2, CPED1, CPM, CPNE5, CPQ, CREB5, CREG2, CRIP2, CSF2RB, CSF3, CSGALNACT1, CSPG4, CTHRC1, CTIF, CTNND1, CTSB, CTSK, CUBN, CXCL1, CXCL2, CXCL8, CXCR4, CYGB, CYP1A1, CYTH4, DAB2, DACH1, DCHS1, DCN, DDX60L, DENND3, DENND6B, DEPP1, DEPTOR, DIPK2B, DIRAS3, DISC1, DLC1, DLL4, DMTN, DNAH1, DOCK10, DOCK4, DOCK6, DOCK8, DOCK9, DRP2, DUSP18, DUSP4, DYNLT3, DYSF, EBF1, EBF3, ECE1, ECM1, ECSCR, EDN1, EDNRA, EFEMP2, EFNA1, EFNB2, EGFL7, EGFLAM, EGFR, EGLN1, EHD2, ELF4, ELK3, EMCN, EMILIN1, EMP1, EMP3, ENG, ENPEP, EPAS1, EPS8, ERAP2, EREG, ERG, ESAM, ESM1, ETS1, EVA1A, EVA1B, EXOC3L1, EXOC3L2, EYA4, F2RL2, F2RL3, F3, FAM114A1, FAM124B, FAM167B, FAM219A, FAM241A, FAM43A, FAM89A, FANK1, FAP, FAS, FBN1, FBRS, FCGRT, FCMR, FER1L6, FERMT3, FGF1, FILIP1L, FKBP9, FLI1, FLT4, FN1, FOSB, FOSL2, FOXC1, FOXC2, FOXD1, FOXF1, FOXF2, FOXL1, FOXP2, FOXS1, FRMD4B, FRMPD2, G0S2, GABRE, GALNT5, GASK1B, GATA2, GATA3, GBP1, GBP2, GBP3, GDF15, GEM, GGT5, GIMAP1, GIMAP1-GIMAP5, GIMAP4, GIMAP6, GIMAP8, GIPC3, GJA4, GLIPR1, GLIS3, GMFG, GNG11, GNG2, GOLGA7B, GPNMB, GPR162, GPR4, GPR85, GPRC5A, GPRIN3, GRAP, GREM1, GRK5, GUCY1A1, GUCY1A2, HAPLN1, HBEGF, HCLS1, HECA, HECW2, HEG1, HES4, HEY1, HGF, HGSNAT, HHEX, HIC1, HIGD1B, HIVEP3, HLA-E, HLX, HOPX, HOXB2, HOXB3, HOXB4, HOXB5, HOXB6, HOXB7, HOXB8, HOXB9, HOXD1, HPGD, HRH1, HSF4, HSPB6, HSPG2, HTRA1, HTRA3, ICAM1, ICAM2, IDUA, IER3, IER5L, IFI16, IFI44, IGF2, IGFBP1, IGFBP3, IGFBP5, IGFBP7, IKBIP, IL11, IL16, IL1B, IL1R1, IL32, IL3RA, IL6, IL6ST, ILDR2, INHBA, INHBB, IRAG1, ISLR, ITGA1, ITGA10, ITGA11, ITGA2, ITGA4, ITGA5, ITGA8, ITGA9, ITGB3, ITPKB, ITPRID2, ITPRIPL2, JAG2, JAK2, JAK3, JCAD, JOSD2, JUN, JUNB, KANK3, KBTBD11, KCNA5, KCNE4, KCNF1, KCNJ15, KCNJ2, KCNJ8, KCNQ3, KDM6B, KIAA1755, KIF19, KIFAP3, KIFC3, KITLG, KL, KLF2, KLF6, KLF9, KLHL6, LAMA4, LAMB1, LAMB3, LAPTM5, LBH, LCP2, LDLRAD2, LGALS1, LGALS3, LIF, LIMCH1, LIMS3, LIX1L, LMO2, LOX, LOXL2, LPAR1, LPAR6, LPCAT2, LRATD1, LRRC17, LRRC32, LRRC70, LRRC8C, LTBP2, LTK, LUM, LXN, LY6H, LYL1, LYST, LYVE1, MAF, MAMLD1, MAN1A1, MAP1A, MAP3K7CL, MAPK11, MAST4, MBNL2, MCAM, ME3, MECOM, MEDAG, MEF2C, MEIS1, MEIS2, MFRP, MGLL, MGP, MICAL2, MICALL2, MICOS10-NBL1, MLKL, MLLT6, MMP1, MMP14, MMRN2, MRC2, MSRB3, MSX1, MT2A, MTSS1, MTUS1, MVP, MXRA5, MYCT1, MYH3, MYOF, MYZAP, NBL1, NBPF10, NBPF14, NBPF15, NDRG1, NEDD4, NFIC, NFIX, NHERF2, NID1, NID2, NLRC3, NLRC5, NLRP1, NNMT, NOS2, NOS3, NOTCH4, NOVA2, NOX4, NPAS2, NPR3, NR2F1, NR2F2, NR4A2, NR4A3, NRBP2, NRP1, NT5E, NTN4, OAF, OAS3, OLFML1, OPTN, OSMR, P4HA2, P4HA3, PAG1, PALMD, PAMR1, PAPPA, PARP10, PCDH12, PCDH17, PCDHGA10, PCDHGA12, PCDHGA7, PCDHGB5, PCDHGB6, PCDHGB7, PCDHGC3, PCSK6, PDE3A, PDE4D, PDE7B, PDE8A, PDE8B, PDGFB, PDGFRA, PDGFRB, PEAR1, PECAM1, PGF, PHC2, PHLDA1, PIK3CG, PIK3R6, PITPNM2, PKNOX2, PLA2R1, PLAGL1, PLAT, PLAU, PLCE1, PLCL1, PLD1, PLEK2, PLEKHG1, PLK2, PLOD1, PLP2, PLVAP, PLXDC1, PLXNA2, PLXNA3, PLXNB3, PLXND1, PMP22, POPDC1, POSTN, PPARG, PPP1R18, PPP1R9B, PPP2R5B, PRDM1, PRDM8, PREX1, PRICKLE4, PRKCE, PRKCH, PRND, PROS1, PRR16, PRR29, PRRX1, PRSS23, PTCHD4, PTGDR2, PTGER4, PTGIR, PTGS1, PTGS2, PTP4A3, PTPRB, PTPRE, PTPRM, PTX3, PXDC1, QPCT, RAB27B, RAI1, RARB, RASGRP3, RASIP1, RASSF2, RBM24, RCSD1, RFTN2, RFX8, RGCC, RGL1, RGS10, RGS20, RGS3, RGS4, RHOB, RHOBTB3, RHOJ, RIN2, RIN3, RIPOR1, RNASE1, RNF152, RNF19A, ROBO4, RORA, RRAD, RUNX1, RUSC2, S100A6, S1PR1, S1PR3, SAMD5, SAMD9, SAMD9L, SAT1, SCARF1, SCHIP1, SCN3B, SEC16B, SEC31B, SEMA3C, SEMA5A, SEMA6D, SERPINE1, SFXN3, SGIP1, SGK3, SH2D3C, SH3BP5, SH3PXD2A, SH3RF3, SH3TC1, SHANK3, SHC2, SHE, SIAE, SIPA1L2, SIX1, SIX2, SLC16A3, SLC16A6, SLC1A4, SLC40A1, SLC46A3, SLC6A1, SLC6A12, SLC6A17, SLC9A3, SLFN11, SLFN5, SLITRK2, SMPD1, SMPDL3A, SMTN, SNAI2, SOX17, SOX18, SOX5, SOX7, SP140L, SP6, SPARC, SPHK1, SPNS2, SPOCD1, SPON2, SPTA1, SPTBN5, SQOR, SRGN, SRPX2, SSC5D, ST8SIA4, STAB1, STARD13, STARD8, STC1, STING1, SULF2, SULT1C4, SUSD6, SYNE1, SYNE3, SYNM, SYNPO, SYTL4, TACC1, TAL1, TAMALIN, TBC1D3F, TBC1D9, TBX15, TBX18, TBX2, TBX3, TBX5, TBXA2R, TCEA3, TCIM, TCIRG1, TDRD10, TF, TFPI, TFPI2, TGFB1, TGFB1I1, TGFB2, TGFB3, TGFBI, TGFBR2, TGM2, THBD, THBS3, THSD1, TICAM1, TIE1, TIMP1, TIMP2, TIMP3, TIPARP, TIPE1, TLR4, TM4SF1, TM4SF18, TMC8, TMEM204, TMEM217, TMEM235, TMEM255B, TMEM74B, TMOD2, TNFAIP2, TNFAIP3, TNFRSF10D, TNFRSF14, TNFRSF19, TNFRSF1B, TNFRSF6B, TNFSF10, TNFSF4, TNS1, TNS2, TOM1L2, TP53I11, TP53INP2, TRADD, TREM1, TRIM38, TRIM47, TRPA1, TRPV2, TSHZ1, TSPAN15, TSPAN18, TTLL3, TWIST1, TXNIP, UACA, UBA7, UBD, UCN2, VAMP5, VASH1, VCAM1, VEGFC, VIM, VSIG2, VSIR, VSTM4, VWF, WIPF1, WIPI1, WLS, WNT5A, WWTR1, YPEL2, ZBTB47, ZEB1, ZEB2, ZFHX3, ZFPM2, ZIC1, ZIC4, ZNF366, ZNF436, ZNF467, ZNF469, ZNF503, ZNF703, ZNF862

Column: mmc4.xlsx-DE_Lists-Unnamed_33
Genes (751): A2ML1, AASS, ACAP1, ACOXL, ACTN3, ADAMTS19, ADAMTS20, ADAMTS8, ADCY2, ADCY5, ADD2, ADGRB1, ADGRG2, ADGRG5, ADGRV1, ADRA2B, ADRA2C, AFP, AIF1, AIF1L, ALOX5, ALPL, ANK3, ANKEF1, ANKRD18A, ANKRD18B, ANKRD24, ANKRD34B, ANOS1, AP1M2, APOC1, ARFGEF3, ARHGAP8, ARHGEF19, ART5, ASNS, ASPNAT, ASRGL1, ASTN1, ATCAY, ATIC, ATP1A3, ATP5MF-PTCD1, AUNIP, AURKB, B3GALT5, B3GAT1, B3GNT7, B4GALNT3, B4GALNT4, BARX1, BCAM, BDH1, BEND4, BEX1, BEX2, BEX5, BICDL1, BICDL2, BRI3BP, BSPRY, BST2, BTBD17, BUB1, BUB1B, C1orf226, C1orf94, C8orf44-SGK3, CA14, CACNA2D2, CADM3, CALB1, CALCR, CALN1, CAMKV, CAMSAP3, CAPN13, CAPN6, CARD11, CARMIL1, CARMIL3, CBLC, CBS, CCDC141, CCDC88B, CCKBR, CCNB1, CCNB1IP1, CCNB2, CCNE1, CD177, CD24, CD74, CDC20, CDC25A, CDC50B, CDC6, CDCA2, CDCA5, CDCA7L, CDH1, CDH3, CDHR1, CDS1, CDT1, CECR2, CELF5, CENPH, CENPU, CENPV, CERS4, CFAP95, CGN, CHAF1A, CHGA, CHRDL1, CHRNA4, CHRNA9, CHRNB2, CHST13, CHST4, CHST8, CHST9, CKB, CKMT1A, CKMT1B, CKS1B, CLC, CLDN10, CLDN19, CLDN3, CLDN4, CLDN6, CNKSR1, CNKSR2, CNMD, CNTN1, CNTN2, CNTNAP2, COBL, COL26A1, COL2A1, COL9A1, COL9A3, CORO2A, CPNE9, CPVL, CR2, CRABP1, CRB2, CRB3, CRIP3, CRIPTO, CRYBG2, CRYGD, CRYM, CTCFL, CTH, CTNNA2, CTNND2, CTSV, CUX2, CUZD1, CXADR, CYP26A1, CYP2S1, DAB1, DACT2, DCAF12L1, DCX, DDX25, DENND1C, DEPDC1B, DGKK, DHCR24, DHRS11, DIRAS1, DLG2, DLGAP3, DLGAP5, DLL3, DMKN, DNA2, DNAAF4, DNMT3B, DPEP3, DPP10, DPP6, DPPA2, DPPA4, DPYSL5, DRAXIN, DSCC1, DSG2, DTL, DTNB, E2F2, E2F8, ECEL1, EDARADD, EDNRB, EEF1A2, ELAVL2, EMILIN3, EMX1, ENHO, EPB41L4B, EPCAM, EPHA1, EPHX2, EPHX3, EPPK1, ERBB2, ERBB3, ERCC6L, ERVMER34-1, ESPN, ESRP1, ESRP2, EXOSC5, FABP6, FABP7, FAM110C, FAM117A, FAM169A, FAM241B, FANCD2, FAT3, FBN3, FBP1, FBXL16, FCRL5, FERMT1, FGF13, FGF19, FGFBP3, FGFR2, FGFR3, FGFR4, FHDC1, FHIP1A, FOXA3, FOXD3, FOXH1, FOXJ1, FRAS1, FREM2, FXYD7, FZD5, FZD7, GABRA1, GABRA5, GABRB3, GABRP, GAL3ST1, GAL3ST3, GALNT12, GALNT17, GARIN5A, GASK1A, GATM, GDAP1L1, GDF3, GDPD2, GINS1, GINS2, GLB1L2, GLB1L3, GLDC, GLS2, GLT1D1, GLYATL1, GNAO1, GNG4, GOLGA6A, GOLGA6B, GOLT1A, GPC3, GPC4, GPM6A, GPR160, GPR176, GPR19, GPR27, GPR63, GPRIN2, GPT2, GPX3, GRB14, GRB7, GRHL2, GRID2, GRIK3, GRIK5, GRIP1, GRK3, GRM4, GRPR, GRTP1, GYG2, H2BC9, HAPLN4, HAS3, HASPIN, HCN4, HELLS, HERC5, HES3, HESX1, HHLA2, HLA-DOA, HLA-DRA, HMGA1, HMGB2, HMX2, HOMER2, HOOK1, HPCAL4, HPDL, HPN, HRH2, HRH3, HS3ST4, HTR1A, HTR3A, IDO1, IGDCC3, IGFBPL1, IGLON5, IGSF1, IGSF21, IGSF9, IGSF9B, IL17RD, IL34, INAVA, INHBE, INPP5J, IQGAP2, IRS4, IRX2, ITLN2, JADE1, JAKMIP2, JARID2, JMJD7-PLA2G4B, JPH3, JPH4, KAT7, KBTBD8, KCNG3, KCNH2, KCNK12, KCNK5, KCNQ2, KCNS1, KDF1, KIF1A, KIF21A, KIF5A, KIF5C, KIRREL2, KLF15, KLHDC7A, KLHL13, KLK8, KLKB1, KLRG2, KNDC1, KREMEN2, KRT19, KRT8, KRTCAP3, L1TD1, LAD1, LARGE2, LCK, LCTL, LEFTY1, LEFTY2, LGI2, LHFPL4, LIN28A, LIN28B, LMO3, LMTK3, LPAR3, LRAT, LRFN2, LRP2, LRP8, LRRN1, LRRN2, LRRTM4, LSR, MACC1, MAD2L1, MAD2L2, MAGEA4, MAL2, MANEAL, MAP7, MAPK4, MARVELD2, MARVELD3, MAT1A, MATK, MCM10, MCM2, MCM3, MCM5, MED12L, MEST, MND1, MOB3B, MPP2, MSH2, MSI1, MTHFD1, MX2, MYBL2, MYCN, MYH14, MYH2, MYO3A, NALF2, NANOG, NAP1L2, NAP1L3, NCAN, NDUFC2-KCTD14, NEBL, NEFL, NELL2, NFASC, NIPSNAP1, NKAIN1, NKAIN4, NKX1-2, NLGN1, NLGN4X, NLRP2, NME1-NME2, NMRK2, NMU, NODAL, NOS1AP, NPM3, NPY1R, NR6A1, NRXN1, NRXN2, NSG1, NT5M, NTS, NUDT10, NUP210, OCLN, OGDHL, OIP5, OLFM1, ORC1, OTX2, OVOL1, OVOL2, PACSIN1, PADI3, PAH, PAIP2B, PAK1, PAK6, PALM3, PAQR9, PARP1, PASK, PATJ, PCDH11X, PCK2, PCSK9, PCYT1B, PDCD2L, PDPN, PDZD4, PGBD5, PHC1, PHF21B, PHGDH, PIF1, PIK3AP1, PIM2, PIMREG, PIP5K1B, PIPOX, PIWIL2, PKP2, PKP3, PLA2G3, PLAAT3, PLCH1, PLEKHA7, PLEKHG4B, PLEKHG6, PLP1, PLPPR3, PLS1, PMEL, PNMA3, PNMA8A, PNPLA5, POC1A, PODXL2, POLR3G, POU3F1, POU5F1, PPM1E, PPM1J, PPM1N, PPP1R17, PPP1R1A, PPP1R1B, PPP2R2B, PRDM14, PRELP, PRIM1, PRIMA1, PRKCB, PRKCG, PRKCQ, PRKCZ, PRODH, PROM1, PRSS16, PRSS8, PSAT1, PTPN5, PTPRZ1, PTTG1, PYGM, RAB11FIP1, RAB11FIP4, RAB17, RAB25, RAB34, RAB39B, RAP1GAP, RAP1GAP2, RARRES2, RASAL1, RASGEF1A, RASL10B, RASL11B, RBFOX3, RBM47, RBPJL, RBPMS2, RCOR2, RFC3, RFLNA, RGL3, RGMA, RHBDL3, RHPN2, RIC3, RIMKLA, RIMS2, RIMS3, RIMS4, RIPK4, RIPOR2, RMI2, RND2, RNF103-CHMP3, RORB, RPA3, RPRM, RSPO4, RTKN2, RTP1, RYR1, RYR2, SACK1D, SACK1F, SACK1H, SALL2, SALL3, SALL4, SAPCD2, SBK1, SCAND3, SCG3, SCGB3A2, SCN4A, SCN5A, SCNN1A, SCUBE1, SDK2, SEC14L5, SELENOV, SEMG1, SEPHS1, SEZ6, SFMBT1, SFN, SFRP2, SH2D3A, SH2D5, SH3GL3, SHANK2, SHISA3, SHISA6, SHISAL1, SHISAL2B, SHMT1, SIT1, SKA3, SLAIN1, SLC16A1, SLC16A10, SLC1A6, SLC24A2, SLC27A2, SLC27A6, SLC30A2, SLC30A3, SLC34A2, SLC38A4, SLC52A3, SLC7A3, SLC7A5, SLC7A8, SLITRK1, SLITRK3, SMIM24, SMO, SMOC2, SMPDL3B, SNRPN, SNURF, SORL1, SOX15, SOX2, SOX3, SP8, SPIB, SPINT1, SPINT2, SPMIP5, SPSB4, SPTBN2, SPTSSB, SSC4D, ST14, ST8SIA3, STK26, STK33, STOX1, STOX2, STXBP5L, SUSD3, SYN3, SYNDIG1L, SYNE4, SYNGR3, SYT2, SYT4, SYT6, SYTL1, TAC3, TAF4B, TAFA4, TAFA5, TBL1Y, TC2N, TCEAL2, TCERG1L, TCL1B, TEDC2, TENT5B, TERF1, TERT, TESMIN, TET1, TEX15, TFCP2L1, TICRR, TJP3, TLCD1, TLCD3B, TMEM125, TMEM151B, TMEM52, TMEM59L, TMEM97, TMPRSS2, TMSB15A, TNFRSF8, TNIK, TNNI3, TNNT1, TOM1L1, TOP1MT, TOX, TOX3, TPD52, TRDN, TRIM6-TRIM34, TRIM71, TRIML2, TRPM3, TSPAN33, TSPOAP1, TSTD1, TTYH1, TUBB2B, TUBB4A, TULP1, UBE2C, UCP2, UGT3A2, UNC13A, UNC5D, UNG, USP44, UTF1, VANGL2, VASH2, VIL1, VRTN, VSNL1, VWC2, VWDE, WFDC2, WFIKKN1, WIPF3, WNK2, WWC1, YBX2, ZBTB8B, ZDHHC22, ZFP42, ZFR2, ZIC3, ZIC5, ZMAT4, ZNF385C, ZNF488, ZNF589, ZNF649, ZNF80, ZNF90, ZSCAN10
